Paper: PMC4951157
Gene lists read by software from the paper's tables and supplementary files (Rummagene). Names were converted to human gene symbols, whatever the organism studied; row order is not kept.

Column: v1.xml-Table_1-Gene
Genes (14): APOE, BDNF, ADCYAP1R1, RGS2, COMT, CRHR1, TPH1, DBH, FKBP5, PRKCA, GABRA2, DTNBP1, TPH2, NPY
